Paper: PMC11319776
Source: Rummagene, which extracts columns of genes from supplementary tables. Genes are given as human symbols even where the study used another organism, and not in the table's order.

Column: 44321_2024_98_MOESM3_ESM.xlsx-PDCD1-infiltrates; 44321_2024_98_MOESM3_ESM.xlsx-LAG3-infiltrates
Genes (362): ACTR10 ACTR1A AKT1 AKT2 AKT3 AP1B1 AP1G1 AP1M1 AP1M2 AP1S1 AP1S2 AP1S3 AP2A1 AP2A2 AP2B1 AP2M1 AP2S1 ARF1 BCL10 BTLA BTRC CANX CAPZA1 CAPZA2 CAPZA3 CAPZB CARD11 CD101 CD247 CD274 CD28 CD3D CD3E CD3G CD4 CD74 CD80 CD86 CDC34 CDC42 CHUK CLTA CLTC CSK CTLA4 CTSA CTSB CTSC CTSD CTSE CTSF CTSH CTSK CTSL CTSO CTSS CTSV CUL1 CXCL8 DCTN1 DCTN2 DCTN3 DCTN4 DCTN5 DCTN6 DNM1 DNM2 DNM3 DYNC1H1 DYNC1I1 DYNC1I2 DYNC1LI1 DYNC1LI2 DYNLL1 DYNLL2 ENAH EVL FBXW11 FYB1 FYN GRAP2 GRB2 HLA-DMA HLA-DMB HLA-DOA HLA-DPA1 HLA-DPB1 HLA-DQA1 HLA-DQA2 HLA-DQB1 HLA-DQB2 HLA-DRA HLA-DRB1 HLA-DRB5 HMG20A HMG20B ICOS ICOSLG IFI30 IFNA1 IFNA10 IFNA13 IFNA14 IFNA16 IFNA17 IFNA2 IFNA21 IFNA4 IFNA5 IFNA6 IFNA7 IFNA8 IFNAR1 IFNAR2 IFNB1 IFNE IFNG IFNK IFNL1 IFNL2 IFNL3 IFNLR1 IFNW1 IKBKB IKBKG IL10 IL10RA IL10RB IL11 IL11RA IL12A IL12B IL12RB1 IL12RB2 IL13 IL13RA1 IL13RA2 IL15 IL15RA IL16 IL17A IL17B IL17C IL17D IL17F IL17RA IL17RB IL17RC IL17RD IL17RE IL17REL IL18 IL18BP IL18R1 IL18RAP IL19 IL1A IL1B IL1R1 IL1R2 IL1RAP IL1RAPL1 IL1RAPL2 IL1RN IL2 IL20 IL20RA IL20RB IL21 IL21R IL22 IL22RA1 IL22RA2 IL23A IL23R IL24 IL25 IL26 IL27 IL27RA IL2RA IL2RB IL2RG IL3 IL31 IL31RA IL32 IL33 IL33R IL34 IL36A IL36B IL36G IL36R IL36RN IL37 IL38 IL3RA IL4 IL4I1 IL4R IL5 IL5RA IL6 IL6R IL6ST IL7 IL7R IL9 IL9R ILF2 ILF3 INPP5D ITK KIF3A KIF3B KIF3C KIF5A KIF5B KIFAP3 KLC1 KLC2 KLC3 KLC4 LAT LCK LCP2 LGMN LYN MALT1 MAP3K14 MAP3K7 MAP3K8 MAPKAP1 MLST8 MTOR NCK1 NFKB1 NFKBIA OSBPL1A PAG1 PAK1 PAK2 PAK3 PDCD1LG2 PDPK1 PIK3CA PIK3CB PIK3R1 PIK3R2 PLCG1 PLCG2 PPP2CA PPP2CB PPP2R1A PPP2R1B PPP2R5A PPP2R5B PPP2R5C PPP2R5D PPP2R5E PRKCQ PRR5 PSMA1 PSMA2 PSMA3 PSMA4 PSMA5 PSMA6 PSMA7 PSMA8 PSMB1 PSMB10 PSMB11 PSMB2 PSMB3 PSMB4 PSMB5 PSMB6 PSMB7 PSMB8 PSMB9 PSMC1 PSMC2 PSMC3 PSMC4 PSMC6 PSMD1 PSMD10 PSMD11 PSMD12 PSMD13 PSMD14 PSMD2 PSMD4 PSMD5 PSMD6 PSMD7 PSMD8 PSMD9 PSME1 PSME2 PSME3 PSME4 PSMF1 PTCRA PTEN PTPN11 PTPN22 PTPN6 PTPRC PTPRJ RAC1 RELA RICTOR RIPK2 RPS27A SAR1B SEC13 SEC23A SEC24A SEC24B SEC24C SEC24D SEC31A SH3GL2 SKP1 SRC TAB2 THEM4 TNFRSF14 TRAF6 TRAT1 TRIB3 TUBA1A TUBA1B TUBA1C TUBA3C TUBA3D TUBA3E TUBA4A TUBA4B TUBA8 TUBAL3 TUBB1 TUBB2A TUBB2B TUBB3 TUBB6 TUBB8 UBA52 UBB UBC UBE2D1 UBE2D2 UBE2N UBE2V1 VASP VAV1 WAS YES1 ZAP70

Column: 44321_2024_98_MOESM4_ESM.xlsx-PDCD1-infiltrates; 44321_2024_98_MOESM4_ESM.xlsx-LAG3-infiltrates
Genes (1010): AAAS ABL1 ABRAXAS1 ACD ACTB ACTG1 ACTL6A ACTL6B ACTN1 ACTN2 ACTN3 ACTN4 ACTR1A ACTR5 ACTR8 AEBP2 AHCTF1 AKAP9 AKT1 AKT2 AKT3 ALKBH2 ALKBH3 ALKBH5 ALMS1 ANAPC1 ANAPC11 ANAPC5 ANAPC7 ANG ANKLE2 ANKRD28 APBB1 AQR ARHGEF6 ARID1A ARID1B ARID2 ARID4A ARID4B ARID5B ARPP19 ASCC1 ASCC2 ASCC3 ASH1L ASH2L ATF2 ATF7IP ATM ATR ATRIP ATRX ATXN7 AURKA AURKB BANF1 BAP1 BAZ1B BIRC5 BLZF1 BRCA2 BRD1 BRD8 BRD9 BRIP1 BRMS1 BRPF1 BRPF3 BRWD1 BTRC BUB1 BUB1B BUB3 CABLES1 CADM1 CADM2 CADM3 CARM1 CASK CC2D1B CCNA1 CCNA2 CCNB1 CCNB2 CCND1 CCND2 CCND3 CCNE1 CCNE2 CCNH CD151 CD2AP CD47 CDC14A CDC16 CDC20 CDC25A CDC25B CDC25C CDC26 CDC45 CDC6 CDC7 CDCA5 CDCA8 CDH1 CDH11 CDH12 CDH13 CDH15 CDH18 CDH2 CDH24 CDH3 CDH4 CDH6 CDH7 CDH9 CDK1 CDK11A CDK11B CDK2 CDK4 CDK5RAP2 CDK6 CDK7 CDKN1A CDKN1B CDKN1C CDKN2A CDKN2B CDKN2C CDKN2D CDT1 CENPA CENPC CENPE CENPF CENPH CENPI CENPK CENPL CENPM CENPN CENPO CENPP CENPQ CENPT CENPU CENPW CEP135 CEP152 CEP164 CEP192 CEP250 CEP290 CEP41 CEP57 CEP63 CEP70 CEP72 CEP76 CEP78 CETN2 CHD1L CHD3 CHD4 CHEK1 CHMP2A CHMP2B CHMP4A CHMP4B CHMP6 CHMP7 CHTF18 CHTF8 CKAP5 CKS1B CLASP1 CLASP2 CLDN1 CLDN10 CLDN11 CLDN15 CLDN16 CLDN19 CLDN2 CLDN3 CLDN4 CLDN5 CLDN6 CLDN7 CLDN8 CLIP1 CLOCK CLSPN CNEP1R1 CNTRL COL17A1 COP1 COPS2 COPS3 COPS4 COPS6 COPS7A COPS7B COPS8 CPAP CRB3 CREBBP CSNK1D CSNK1E CSNK2A1 CSNK2A2 CSNK2B CTDNEP1 CTNNA1 CTNND1 CUL1 CUL4A CUL4B DAXX DBF4 DCLRE1A DCLRE1B DCTN1 DCTN2 DCTN3 DDB1 DDB2 DHFR DIDO1 DKC1 DMC1 DNA2 DNMT3A DOT1L DPY30 DR1 DSCC1 DSN1 DST DTL DYNC1H1 DYNC1I1 DYNC1I2 DYNC1LI1 DYNC1LI2 DYNLL1 DYNLL2 DYRK1A E2F1 E2F2 E2F3 E2F4 E2F5 E2F6 EED EHMT1 EHMT2 ELL ELP2 ELP3 ELP4 EMD EME1 EME2 EML4 ENSA ENY2 EP300 EP400 ERCC1 ERCC2 ERCC3 ERCC4 ERCC6 ERCC6L ERCC8 ESCO1 ESCO2 ESPL1 EYA1 EYA2 EYA3 EYA4 EZH2 FANCA FANCB FANCC FANCD2 FANCE FANCF FANCG FANCI FANCL FANCM FBLIM1 FBXL18 FBXL7 FBXO5 FBXW11 FEN1 FERMT2 FGFR1 FKBP6 FKBPL FLNA FLNC FOXM1 FTO FYB1 FYN FZR1 GAR1 GATAD2A GATAD2B GEN1 GINS1 GINS2 GINS3 GINS4 GMNN GOLGA2 GORASP1 GORASP2 GPS1 GPS2 GRB2 GSK3B GTF2H2 GTF2H3 GTF2H4 GTF2H5 GTSE1 H2AB1 H2AC1 H2AC11 H2AC12 H2AC14 H2AC18 H2AC20 H2AC21 H2AC25 H2AC4 H2AC6 H2AC7 H2AJ H2AX H2AZ1 H2AZ2 H2BC1 H2BC11 H2BC12 H2BC13 H2BC14 H2BC15 H2BC17 H2BC18 H2BC21 H2BC26 H2BC3 H2BC5 H2BC9 H3-3A H3-4 H3C14 H3C2 H4C1 HAT1 HAUS1 HAUS2 HAUS3 HAUS4 HAUS5 HAUS6 HAUS7 HAUS8 HCFC1 HDAC1 HDAC10 HDAC2 HDAC3 HDAC8 HERC2 HJURP HMG20B HMGN1 HMMR HSP90AA1 HSP90AB1 HSPA2 INCENP ING3 ING4 ING5 INO80 INO80B INO80C INO80D IQGAP1 ISG15 ISY1 ITGA6 ITGB1 ITGB3BP ITGB4 JADE1 JADE2 JADE3 JAK2 JMJD6 KANSL3 KAT2A KAT2B KAT5 KAT7 KAT8 KDM1A KDM1B KDM2A KDM2B KDM3A KDM3B KDM4A KDM4B KDM4C KDM4D KDM5A KDM5B KDM5C KDM5D KDM6A KDM6B KDM7A KIF18A KIF20A KIF23 KIF2A KIF2B KIRREL1 KIRREL2 KIRREL3 KMT2A KMT2C KMT2E KMT5A KMT5B KMT5C KNL1 KNTC1 KPNA2 KPNA6 KPNB1 KRT14 KRT5 LAMA3 LAMB3 LAMC2 LBR LCMT1 LEMD2 LEMD3 LIG1 LIG3 LIN37 LIN52 LIN54 LIN9 LMNA LMNB1 LPIN1 LPIN2 LPIN3 LYN MAD1L1 MAD2L1 MAD2L2 MAGI2 MAPK1 MAPK3 MAPK8 MAPRE1 MASTL MAU2 MAX MBD3 MBIP MCM10 MCM2 MCM3 MCM4 MCM5 MCM6 MCM7 MCM8 MCPH1 MCRS1 MDC1 MDM2 MDM4 MEAF6 MECOM MGMT MIS12 MLH1 MLH3 MNAT1 MND1 MORF4L1 MRE11 MSH4 MSH5 MSL1 MSL2 MSL3 MTA1 MTA3 MUS81 MYBL2 MYC MZT2A MZT2B NBN NCAPD2 NCAPD3 NCAPG NCAPG2 NCAPH NCAPH2 NCK1 NCK2 NCOA1 NCOA2 NCOR1 NCOR2 NDC1 NDC80 NDE1 NDEL1 NEDD1 NEK2 NEK6 NEK9 NFKB1 NFKB2 NFRKB NHP2 NINL NIPBL NME7 NOP10 NPHS1 NPHS2 NPLOC4 NPM1 NSD1 NSD2 NSD3 NSL1 NUDC NUF2 NUMA1 NUP107 NUP133 NUP153 NUP155 NUP160 NUP188 NUP205 NUP210 NUP214 NUP35 NUP37 NUP50 NUP54 NUP58 NUP62 NUP85 NUP88 NUP93 NUP98 ODF2 OFD1 OGT OIP5 OPTN ORC1 ORC2 ORC3 ORC4 ORC5 ORC6 PADI1 PADI2 PADI3 PADI4 PADI6 PAFAH1B1 PALB2 PALS1 PARP1 PARP2 PATJ PAX3 PBRM1 PCBP4 PCLAF PCM1 PCNA PCNT PDS5A PDS5B PHF2 PHF20 PHF8 PHLDA1 PIAS1 PIAS3 PIAS4 PIF1 PIK3CA PIK3CB PIK3R1 PIK3R2 PKMYT1 PLEC PLK1 PLK4 PMF1 POLA1 POLA2 POLD1 POLD2 POLD3 POLD4 POLE POLE2 POLE3 POLE4 POLH POLI POLK POLN POLQ POLR2A POLR2B POLR2C POLR2D POLR2E POLR2F POLR2G POLR2H POLR2I POLR2J POLR2K POLR2L POM121 POM121C POT1 PPIE PPME1 PPP1CB PPP1CC PPP1R12A PPP1R12B PPP2CA PPP2CB PPP2R1A PPP2R1B PPP2R2A PPP2R2D PPP2R3B PPP2R5B PPP2R5C PPP2R5D PPP2R5E PPP5C PPP6C PPP6R3 PRDM16 PRDM9 PRIM1 PRIM2 PRKACA PRKAR2B PRKCA PRKCB PRMT1 PRMT3 PRMT5 PRMT6 PRMT7 PRPF19 PSMA1 PSMA2 PSMA3 PSMA4 PSMA5 PSMA6 PSMA7 PSMA8 PSMB1 PSMB10 PSMB11 PSMB2 PSMB3 PSMB4 PSMB5 PSMB6 PSMB7 PSMB8 PSMB9 PSMC1 PSMC2 PSMC3 PSMC3IP PSMC4 PSMC5 PSMC6 PSMD1 PSMD10 PSMD11 PSMD12 PSMD13 PSMD14 PSMD2 PSMD3 PSMD4 PSMD5 PSMD6 PSMD7 PSMD8 PSMD9 PSME1 PSME2 PSME3 PSME4 PSMF1 PTK2 PTK2B PTK6 PTPN11 PTPN6 PTTG1 PVR RAB1A RAB1B RAB2A RAB8A RAD1 RAD17 RAD18 RAD21 RAD23A RAD23B RAD50 RAD51 RAD51AP1 RAD51B RAD51C RAD51D RAD9A RAE1 RAN RANGAP1 RB1 RBBP4 RBBP5 RBBP7 RBL1 RBL2 RBX1 RCC1 RCC2 RCHY1 RCOR1 REC8 RELA REST REV1 REV3L RFC1 RFC2 RFC3 RFC4 RFC5 RIOX2 RMI1 RNF111 RNF168 RNF8 RPA4 RPS2 RPS27 RPS27A RRM2 RSF1 RSU1 RTEL1 RUVBL1 RUVBL2 SAP130 SAP18 SAP30 SAP30L SDCCAG8 SDK1 SDK2 SEC13 SEH1L SET SETD1A SETD1B SETD2 SETD3 SETD6 SETD7 SETDB1 SETDB2 SFI1 SFTPA1 SFTPA2 SFTPD SGF29 SGO1 SGO2 SHQ1 SIRPA SIRPB1 SIRPG SIRT2 SKA1 SKA2 SKAP2 SKP1 SKP2 SLX1B SLX4 SMARCA2 SMARCA4 SMARCA5 SMARCB1 SMARCC1 SMARCC2 SMARCD1 SMARCD2 SMARCD3 SMARCE1 SMC1A SMC1B SMC2 SMC3 SMC4 SMYD2 SMYD3 SPAST SPC24 SPC25 SPDL1 SPO11 SPTAN1 SPTBN1 SRC SSNA1 STAG1 STAG2 STAG3 STIP1 STN1 SUDS3 SUMO1 SUMO2 SUMO3 SUN1 SUN2 SUPT20H SUPT3H SUPT7L SUV39H1 SUV39H2 SUZ12 SYCE1 SYCE2 SYCP1 SYCP2 SYCP3 SYNE1 SYNE2 TADA1 TADA2A TADA2B TADA3 TAF10 TAF12 TAF5L TAF6L TAF9 TAOK1 TBL1X TBL1XR1 TCEA1 TERF1 TERF2 TERF2IP TERT TESK1 TEX12 TEX15 TFDP1 TFDP2 TFPT TINF2 TK1 TMPO TNPO1 TOP2A TOP3A TP53 TP53BP1 TPR TPX2 TRIM25 TRRAP TUBA1A TUBA1B TUBA1C TUBA3C TUBA3D TUBA3E TUBA4A TUBA4B TUBA8 TUBAL3 TUBB TUBB1 TUBB2A TUBB2B TUBB3 TUBB4B TUBB6 TUBB8 TUBG1 TUBG2 TUBGCP2 TUBGCP3 TUBGCP4 TUBGCP5 TUBGCP6 TYMS TYROBP UBA52 UBA7 UBB UBC UBE2B UBE2C UBE2I UBE2L6 UBE2N UBE2S UBE2T UBE2V2 UBXN1 UFD1 USO1 USP10 USP22 USP43 USP45 USP7 UTY UVSSA VASP VCP VPS4A VPS72 VRK1 VRK2 WAPL WASL WDR48 WDR5 WDR77 WEE1 WRAP53 WRN XAB2 XPA XPC XPO1 XRCC1 XRCC2 XRCC3 YEATS2 YEATS4 YWHAB YWHAE YWHAG YWHAH YWHAQ YWHAZ YY1 ZNF385A ZNF830 ZW10 ZWILCH ZWINT ZZZ3
